Paper: PMC10806268 (part 76 of 167)
Source: Rummagene, which extracts columns of genes from supplementary tables. Genes are given as human symbols even where the study used another organism, and not in the table's order.

Column: mmc5.xlsx-h_all_v2022_1_Hs_symbols-Unnamed_216
Genes (893): A2M, A4GNT, AACS, ABCA2, ABCB11, ABCC6, ABCD2, ABL1, ACAD9, ACADL, ACE, ACSF3, ACTA1, ACTB, ACTR3, ACVR1B, ACVR2B, ADAM15, ADAMTSL3, ADGRE3, ADI1, ADIPOR1, ADORA2A, ADRA1A, ADRA1D, ADRA2A, ADRA2C, ADTRP, AGFG1, AGT, AGTR2, AHSG, AK4, AKT1, AKT1S1, AKT2, ALDOB, ALG10B, ALOX15, ALPL, ANAPC15, ANGPT4, ANKIB1, ANO7, ANTKMT, APBB1, APEX1, APLN, APOBEC1, APOBEC3G, APOC3, APOL2, APOOL, APP, APPL1, AQP1, AQP11, AQP7, ARHGAP22, ARHGAP28, ARHGAP35, ARHGAP44, ARHGEF11, ARID4B, ARRB2, ASAH1, ASAP3, ASCL2, ASH2L, ATG101, ATG16L1, ATP11A, ATP13A2, ATP13A5, ATP2B2, ATP4B, ATP5IF1, ATP6V0E2, ATP6V1A, ATP6V1F, ATP7A, AVP, AVPR1A, B2M, B3GAT1, BAK1, BBS5, BCL2, BCL2L1, BCL7A, BCR, BECN2, BEND3, BFAR, BGLAP, BICC1, BICRAL, BIN3, BMP4, BMPR2, BOD1L1, BRCA1, BRDT, BRSK2, BUB1, BUB1B, C3, CABP5, CACNA2D2, CACNB1, CACNG5, CACNG6, CAMK4, CAMLG, CARMIL1, CARNS1, CASK, CASP3, CASQ1, CAT, CAV1, CBFB, CCDC61, CCDC88B, CCL19, CCN1, CCN2, CCNA2, CCNB1, CCNJ, CD34, CD80, CD86, CD93, CDC20, CDC26, CDC7, CDCA8, CDHR2, CDK2, CDK5R1, CDK5R2, CERS3, CFAP157, CFAP20, CFHR2, CFLAR, CHMP7, CIP2A, CLDN14, CLDN7, CLTCL1, CNOT1, CNOT7, COL25A1, COL6A3, CORO1B, CORO1C, CPO, CPSF7, CR1, CRADD, CREB1, CRHR1, CRISPLD2, CRMP1, CRYGA, CSF1, CSF1R, CSK, CSNK2A2, CSTF2T, CTBP1, CTNNB1, CTNND1, CTNND2, CTSA, CUL3, CUX1, CX3CL1, CX3CR1, CXADR, CXCL12, CXCR3, CXCR4, CYP27A1, CYP2R1, CYP4A22, CYP8B1, DAB2IP, DAG1, DBN1, DBP, DCAF13, DCC, DCLRE1A, DDX19A, DEDD2, DENND4C, DESI1, DEUP1, DGKB, DGKK, DGKZ, DKK1, DLG1, DLGAP2, DLL1, DLX1, DLX6, DNAH1, DNAJC3, DNER, DNM2, DNMT3A, DNPEP, DOCK1, DPYSL2, DRD4, DROSHA, DUSP16, DUSP6, ECT2, EDC3, EDEM1, EDNRB, EEA1, EEF1G, EEF2, EFEMP2, EFNB2, EGF, EGR2, EIF4E2, EIF4ENIF1, EIF4G1, EIF5A, EIF6, ELF2, ELOVL2, ENPP1, ENSA, ENTPD7, EP300, EPB42, EPGN, EPHA4, EPHB4, EPHB6, EPRS1, ERBB2, ERBB4, ERI3, ERN1, ETAA1, ETHE1, ETV2, EXOC6B, F2, F2R, F2RL3, F3, FADS3, FAM170B, FBN2, FBXL16, FBXW12, FCF1, FCGR2B, FDX2, FER, FERMT1, FGD2, FGF18, FGF8, FGF9, FGFR2, FGR, FH, FLCN, FLNA, FMN1, FMOD, FOLR2, FOXO3, FOXP3, FOXRED2, FRZB, FSTL4, FUBP3, FXR2, FYB1, GAB2, GABRA3, GABRG3, GAK, GAL3ST2, GALR1, GARS1, GATA4, GBP1, GDF15, GDF6, GDF7, GFI1, GGT1, GIT1, GJA8, GK2, GLI3, GLRB, GNA13, GNGT2, GNL3L, GPC2, GPER1, GPR150, GPR37, GPX1, GREM1, GRIN2A, GRM7, GRPR, GSN, GSPT2, GTF2F1, GTSE1, H1-2, H2AC8, H2BC17, H2BC9, H3-3A, H4C1, H4C15, H4C6, H4C8, HBEGF, HCK, HDAC2, HENMT1, HEYL, HINT2, HLA-DRB1, HLA-DRB5, HLA-F, HMGB2, HMGB3, HMOX1, HNF4A, HNRNPC, HNRNPU, HOOK1, HORMAD2, HOXB8, HPN, HRH2, HSD17B8, HSP90AA1, HSPA1B, HSPA8, HSPD1, HTR2C, HTR3E, HTR7, IBTK, ICAM2, ID2, ID3, IDE, IDNK, IFNA17, IFT172, IFT80, IHH, IK, IL13, IL13RA1, IL2RB, IL31RA, IL33, IL34, IL5, IL5RA, IL6R, IL6ST, IL7R, ILRUN, IMMP2L, INHBA, INHBB, INSL3, INSRR, IPMK, IQCE, IRAK1BP1, IRS1, ISY1, ITGA9, ITGB3, ITPR1, JPH1, JUP, KCNA4, KCNE2, KCNG3, KCNH1, KCNK10, KCNK3, KCNK9, KCNN2, KCNN4, KCNQ1, KCTD6, KDM1A, KDR, KIF13A, KIF5C, KNSTRN, KRT19, KRT72, KRTAP4-6, KRTAP5-9, LAG3, LALBA, LAMA5, LAMC2, LAPTM4B, LBP, LFNG, LGALS1, LGALS3, LIG1, LIMK1, LIX1L, LMAN1, LMO4, LOXL2, LPAR3, LPGAT1, LPIN3, LPL, LPXN, LRIT3, LRP5, LRRC4, LSM2, LTO1, LYAR, LYN, MAD1L1, MAFB, MAK, MAML2, MAN1A1, MAP1B, MAP2K6, MAPK1, MAPK8, MAPKAPK5, MAPRE3, MARK1, MAX, MCM3AP, MEGF8, MEIS2, METTL3, MGRN1, MME, MMP16, MMP17, MMP3, MN1, MOB4, MORC3, MOSPD2, MPV17, MRPL1, MRPL47, MSH2, MSX2, MT-ND6, MT3, MTCP1, MUC1, MUS81, MYC, MYD88, MYO1C, MYO3A, MYO5A, MYO6, NAA10, NAA40, NAPA, NBL1, NBN, NCBP1, NCOR2, NDUFA9, NDUFB11, NEFL, NELFE, NEO1, NF1, NFATC2, NFIA, NFKBID, NIPAL1, NKX2-6, NLGN4X, NLN, NLRC3, NLRC5, NME1, NNT, NOA1, NOTCH1, NOTCH2, NOTUM, NPM1, NPR1, NR4A2, NR4A3, NRG1, NRP1, NUCLEOLIN, NUP107, NUP58, OBSL1, OCRL, ONECUT2, OPN3, OPRK1, OR10A2, OR10G3, OR10G8, OR10H5, OR1N1, OR1S1, OR2A1, OR2AT4, OR4F6, OR5M11, OR8D1, OR9G4, OSBP, OSBPL2, OSBPL3, OTOGL, OXR1, OXTR, P2RX1, P2RY6, PAK3, PARP1, PARP14, PAX6, PAX8, PBK, PCK1, PDCD4, PDE4D, PDE6D, PDGFA, PDIA3, PDPK1, PER2, PF4V1, PFKM, PFN3, PGAM1, PGM5, PHACTR1, PHB1, PHF10, PHF20L1, PHLPP2, PI4KB, PIAS2, PIGF, PIK3R4, PIKFYVE, PINK1, PKHD1, PKLR, PLA2G5, PLA2R1, PLAAT4, PLAU, PLEKHG5, PLIN2, PLRG1, PLSCR1, PLVAP, PLXNB2, PNPLA5, PODXL, POLR1H, POU3F3, POU4F1, POU4F2, PPARA, PPIG, PPIL1, PPM1E, PPME1, PPP1CA, PPP1CC, PPP1R2B, PPP2R3C, PPP2R5B, PPP3CC, PPP4R3A, PPWD1, PRAM1, PRDM16, PREPL, PRNP, PRPF18, PRPF40B, PRSS55, PSEN2, PSMA7, PSMB7, PSMC2, PSTPIP1, PTEN, PTGS2, PTK2B, PTN, PTPN11, PTPN22, PTPN6, PTPN7, PTPRE, PTPRO, PXN, PYM1, RAB11FIP5, RAB25, RAB27B, RAB32, RAB44, RAB5A, RAC1, RAC2, RAD1, RALGPS1, RAP1GAP, RAP2B, RASSF2, RB1, RBM24, RBM3, RBM46, RDH12, RECQL, REEP3, RELB, REN, RET, RFX2, RGPD1, RHOA, RHOC, RIC8A, RIF1, RIPOR1, RMI2, RNASE9, RNF213, RNF220, RNFT1, ROBO1, ROBO2, ROCK2, ROPN1B, RPAP2, RPGRIP1L, RPL11, RPL17, RPL24, RPL26, RPL32, RPL35A, RPS19, RPS6KA2, RPS6KB1, RRAS, RSKR, RTP1, RUVBL1, S100A14, S100A9, SAR1A, SAR1B, SBDS, SCOC, SCRIB, SDF2L1, SDHD, SEC16A, SEC24C, SEL1L, SELENOI, SEMA3D, SEPHS2, SEPTIN2, SERPINA5, SERPINB7, SERPINF2, SESN1, SETDB2, SF3B3, SFRP1, SFRP2, SGPL1, SGSM1, SHANK3, SHROOM4, SIX6, SLC10A7, SLC13A1, SLC16A1, SLC16A2, SLC17A1, SLC25A24, SLC25A6, SLC2A4, SLC2A5, SLC35F6, SLC37A4, SLC39A14, SLC39A2, SLC39A3, SLC39A4, SLC4A7, SLC6A1, SLC6A8, SLC7A11, SLC7A6, SLIT2, SLITRK5, SMAD2, SMAD3, SMARCB1, SMARCC1, SMARCD1, SMR3A, SNCG, SNRPG, SNX19, SNX3, SNX5, SNX9, SOD1, SORL1, SOX11, SOX2, SP1, SPAG9, SPECC1L, SPI1, SPSB2, SPTB, SPTBN4, SRC, SREK1, SRF, SRY, SSC5D, SSR3, ST6GALNAC6, STAC, STAT2, STK11, STK39, STRA6, STRC, STX19, SUCLG2, SULT1A1, SULT1C3, SULT2A1, SUPT5H, SWAP70, SYNE4, TAAR5, TAF5, TAF7L, TAOK2, TAX1BP3, TBP, TBX2, TBX5, TBXAS1, TCAP, TET2, TGFA, TGFB1, TGFB3, TGFBR1, TGFBR2, THAP7, TIMP1, TJP3, TLR3, TMEM100, TMEM131L, TMEM37, TMEM38A, TMEM38B, TMEM79, TMTC4, TNF, TNFRSF17, TNFRSF21, TNFSF14, TNNC1, TNRC6B, TPI1, TRABD2A, TRAF1, TRAF6, TRIM25, TRIM46, TRIML2, TRIP11, TRMT13, TRPC4AP, TRPC5, TRPM4, TRPV4, TRUB2, TSG101, TSPY2, TTC29, TTK, TTLL12, TTN, TTPA, TUBB8, TYK2, TYR, UBC, UBE2A, UBE2F, UBE2V2, UBL5, UCP2, UFL1, UGT1A4, UGT2B7, ULK1, UNC119, UNC45B, UQCC3, USF3, VASH1, VAV1, VDR, VEGFA, VEGFC, VIP, VLDLR, VPS28, VPS36, VPS4A, VPS9D1, WBP11, WBP2, WFDC3, WFS1, WNT10A, WNT10B, WNT4, WNT5A, WRN, XG, XPO6, XRCC6, XRN2, YBX3, YTHDC2, YTHDF2, YWHAE, YY1, ZBTB20, ZC3H12A, ZNF582, ZNF599, ZNF675, ZNF746

Column: mmc5.xlsx-h_all_v2022_1_Hs_symbols-Unnamed_217
Genes (870): A1CF, ABCA4, ABCB4, ABCC1, ABCC8, ABCG4, ABHD12B, ABHD6, ABL1, ABRAXAS2, ACE, ACLY, ACP3, ACSM5, ACTC1, ACTL6B, ACTN1, ACTN3, ACVR1B, ADAM9, ADAMTSL4, ADCY9, ADGRF5, ADGRG3, ADGRG4, ADIPOQ, ADORA2B, ADRA2A, AFM, AGAP9, AGER, AGFG1, AGFG2, AGO3, AGT, AGTR1, AIF1, AKR1C3, AKT1, AKT2, ALAD, ALG10, ALG14, ALKBH3, ALOXE3, ALPP, AMT, ANGPT1, ANK2, ANKK1, ANKZF1, ANO1, ANXA1, AP1S3, AP2A2, APOA2, APOBEC3D, APP, AQP2, ARCN1, ARFGAP1, ARK2N, ARL2, ARL5A, ASTN2, ATF2, ATG101, ATP10A, ATP13A2, ATP2B3, ATP2B4, ATP6V0A2, ATP7B, AURKA, AVPR1B, B4GALNT2, BAG4, BAIAP3, BARD1, BAX, BCHE, BCL10, BCR, BDKRB2, BMAL1, BMP8A, BOLA2, BRAF, BRAT1, BRCA2, BRD2, BST2, BUB1, CABP2, CACNA1C, CACNB2, CACNG4, CACNG7, CALM1, CALML6, CASP3, CASP4, CAVIN4, CBX5, CBY1, CCAR2, CCDC39, CCDC51, CCL1, CCL23, CCN3, CCND3, CCR7, CD177, CD2AP, CD36, CD59, CD84, CD86, CDC26, CDK20, CDK5R2, CEACAM1, CENPK, CEP135, CER1, CFAP43, CFLAR, CHD7, CHD8, CHD9, CHMP2A, CHMP4C, CHMP5, CHP2, CHPT1, CHRNA7, CHRNB3, CITED1, CLASP1, CLDN8, CLEC16A, CLEC4C, CLEC5A, CLIP3, CLOCK, CMTM8, CNFN, CNGB1, CNOT12, CNTN4, COG3, COL26A1, COMP, CPNE1, CR2, CRACR2A, CRBN, CRY2, CRYGB, CRYZL1, CSDE1, CSF3, CSH2, CSNK1A1, CSNK1G1, CSNK2B, CTF1, CTRL, CTSG, CTSS, CWC22, CX3CR1, CXCL8, CYB5A, CYP17A1, CYP19A1, CYP26B1, CYP27B1, DAB2IP, DACH1, DBNL, DCT, DDIT3, DDX43, DDX51, DDX54, DEDD, DENND10, DENND1B, DENR, DGKE, DGKG, DHX29, DIAPH1, DIXDC1, DLG2, DLGAP3, DLX3, DMRT1, DMTN, DNAAF4, DNAH2, DND1, DNM3, DOCK10, DOCK2, DPEP1, DPYSL2, DPYSL3, DSPP, DUSP16, DUSP7, DYNC1LI1, DYNLRB2, E2F1, EDEM3, EEF2, EEF2KMT, EFEMP1, EFEMP2, EGFR, EGR2, EIF2AK1, ELANE, ELF3, ELOVL3, EMID1, ENTPD7, EPAS1, EPHA3, EPHA4, EPHB2, EPHB6, EPRS1, ERAP1, ERBB2, ERBB3, ERCC2, ERCC6L, ERH, ERP44, ETV4, EVL, EXOC7, EXOG, EZR, F2RL1, FABP4, FBLN1, FBLN2, FBXO38, FBXO45, FBXW7, FEM1C, FEN1, FETUB, FEV, FEZF1, FGA, FGF10, FGF16, FGF8, FGF9, FGFR4, FLVCR1, FMNL3, FNDC3A, FNDC4, FOLR3, FOSB, FOXA1, FOXC1, FOXK1, FOXL2, FOXO3, FSCN1, FSHR, FSTL4, FUNDC1, FXR1, FXR2, FYN, GAB2, GABRA4, GABRP, GART, GATA6, GATAD2A, GBF1, GCLC, GCSAM, GDF7, GFM2, GGA3, GHITM, GHRL, GJB6, GLA, GLRA3, GLYCTK, GNAQ, GNB4, GNG12, GNG7, GNG8, GNRH2, GP1BA, GPAT2, GPD1L, GPER1, GPHB5, GPHRA, GPR3, GPR37L1, GRK5, GRM1, GRP, GRSF1, GSG1L, GSK3B, GSTP1, GXYLT1, H1-3, H2BC17, H2BC21, H2BC26, H2BC7, H3-3B, H3C1, H3C7, H4C14, H4C2, H4C4, HAAO, HACD4, HACL1, HAMP, HARBI1, HARS1, HASPIN, HCLS1, HCN2, HDAC2, HERC5, HIF1A, HIP1, HLA-E, HLA-G, HMGA1, HMGA2, HMGN1, HNRNPD, HNRNPF, HNRNPU, HOXB9, HPGDS, HSF1, HSP90AA1, HSP90AB1, HSPA1A, HSPA8, HTR1A, HTRA2, IAPP, ICAM3, IFNA21, IFNG, IFNK, IFRD1, IFT20, IFT54, IGF2, IKBKG, IL10, IL13RA2, IL15, IL1A, IL27RA, IL2RG, IL6R, IL7, INHBB, INHBC, INPP5K, INTU, IRAG2, IRAK1, IRS2, ITGA5, ITGAD, ITGB1, ITPKA, ITPR2, ITPRIP, JAK2, KCNA5, KCNE4, KCNG4, KCNJ3, KCNK4, KCNMA1, KCNN4, KCNQ1, KDM1A, KDM4C, KHK, KIAA1586, KIF18B, KIF24, KIR3DL1, KIT, KLHDC3, KLHL20, KMT2D, KMT2E, KMT5B, KRT17, KRT27, KRTAP10-7, KRTAP2-1, LACRT, LALBA, LAMA3, LAMP1, LBR, LCLAT1, LDB2, LDLR, LEF1, LEFTY2, LEP, LGALS1, LGALS3, LGALS7B, LHX2, LIG3, LIMK1, LIN7B, LMAN1, LMNA, LMOD3, LMTK2, LPAR2, LPGAT1, LRRC19, LRRC8A, LSM14A, LTA, MACROD2, MAD2L1, MAP1A, MAP2K1, MAPK11, MAPK3, MAPK8IP2, MAS1, MAVS, MBLAC1, MBP, MC4R, MDM2, MFGE8, MGARP, MGAT1, MIB1, MKI67, MME, MMP19, MMP9, MNS1, MPC2, MPP2, MRAP, MRPS7, MSTN, MTG2, MTOR, MYBL1, MYC, MYH9, MYO5B, MYO7A, MYO9A, NAB2, NACC2, NAGPA, NALF1, NAT10, NBEA, NBN, NCBP1, NCOA6, NCOR1, NDUFA1, NDUFA10, NDUFA13, NEDD9, NEUROD2, NF2, NFE2L2, NFKB1, NHERF1, NKX2-6, NKX6-3, NLE1, NLGN4X, NME2, NODAL, NONO, NPC1L1, NPFFR1, NPHS1, NRBF2, NRIP1, NSD2, NSDHL, NT5DC2, NTRK1, NUDT7, NUMA1, ODF2, OGT, ONECUT2, OPN1LW, OPRD1, OR10A2, OR10A4, OR10G2, OR10J5, OR10Q1, OR1J1, OR2L13, OR5AR1, OR7G3, OR8D2, OTOF, OVGP1, OXCT1, P2RX3, P2RX7, P3H1, PACSIN3, PADI6, PAM, PANK3, PARP4, PAX2, PBRM1, PCLO, PDE4B, PDE6G, PDGFA, PDGFB, PDLIM4, PER1, PGF, PHKG2, PI15, PIGH, PIK3C3, PIK3CB, PIK3CD, PIK3R6, PIN4, PIP4K2A, PIP5K1C, PKP2, PLA2G4C, PLA2G7, PLAUR, PLCB2, PLCG2, PLEKHA4, PLXNA4, PLXNB2, PML, POLL, POLR1A, POLR2J2, POLR2L, POR, POU4F1, POU4F2, PPARA, PPARD, PPARG, PPARGC1B, PPIA, PPP1CA, PPP1R2B, PPP3R1, PRC1, PRKACA, PRKCB, PRKCD, PRKD2, PRKG1, PRKN, PRMT9, PROC, PROK2, PSEN1, PSMA2, PSMB10, PSMD2, PSME3, PSMF1, PTGDS, PTH, PTK2B, PTPN6, PTPRM, PTS, PVALEF, PXN, PYCR1, PYDC2, RAB18, RAB20, RAB3GAP1, RAB5A, RABEP2, RAC2, RAD50, RAET1G, RAG2, RANGAP1, RAP1B, RAPGEF2, RASA1, RBM4, RBP4, RC3H1, RC3H2, RDH8, REG4, RET, REV3L, RGCC, RHBDF2, RHNO1, RHOA, RNF115, RNF123, RNF215, RNF6, ROBO1, RPGRIP1L, RPL13A, RPL14, RPL38, RPS13, RPS19, RPS3A, RPS6, RPS6KA2, RPS6KB1, RPS9, RPTOR, RREB1, RUNX1, RUNX2, RXRA, S100A12, S100A8, S1PR1, SACM1L, SAMD8, SCG2, SCNN1A, SCX, SDCBP, SDHAF4, SELE, SELENOF, SEMA3E, SEMA5A, SEPHS1, SEPTIN14, SERBP1, SERPINB3, SERPINB9, SERPINC1, SERPING1, SESN3, SH3RF2, SHH, SHISA3, SHTN1, SIAH1, SIRT4, SKA3, SKOR2, SKP1, SLC16A2, SLC17A1, SLC17A7, SLC22A17, SLC24A1, SLC25A1, SLC25A18, SLC25A22, SLC25A33, SLC25A37, SLC32A1, SLC34A1, SLC35A2, SLC37A3, SLC39A8, SLC40A1, SLC41A1, SLC5A8, SLC67A1, SLC7A11, SMAD3, SMAD4, SMARCC1, SMARCC2, SMARCD2, SMIM40, SMPD3, SNAP25, SNCA, SNCAIP, SNTA1, SNTG1, SNU13, SOCS3, SOX1, SOX17, SOX4, SOX8, SPART, SPATA31E1, SPHK2, SPN, SPTBN1, SRC, SRGAP2, SRPK2, ST6GALNAC4, STAP1, STEAP3, STK36, STMND1, STX19, STX3, SUCLA2, SULT1A3, SULT1A4, SUPT3H, SUSD4, SUZ12, SYT1, TAMALIN, TAT, TBX5, TBXA2R, TCAF1, TCEA1, TCHP, TEK, TENT2, TERF1, TFIP11, TGFB1, TGFB1I1, TGFBR3, THADA, THBS2, TICAM1, TIGAR, TIMM10, TIMM10B, TJP1, TLR4, TLR9, TLX2, TMCO1, TMEFF1, TMEM107, TMEM150A, TMEM38B, TMPRSS4, TNFSF13, TNFSF14, TNKS, TNNI1, TOE1, TP53, TPO, TRAF2, TRAM1L1, TRAPPC11, TRAPPC2, TREML1, TRIM27, TRIM37, TRIM72, TRPC4AP, TRPS1, TSEN2, TSLIG3A, TSSK1B, TTBK1, TTL, TTN, TUBA1B, TUBB2B, TULP1, TWIST1, TYK2, TYRP1, UBE2B, UBE2K, UBE3B, UBL5, UBR2, UCN, UGT1A1, UGT2A2, UGT2B10, ULK2, UNC13D, UPF3B, UQCR10, USF1, USP9X, VAMP8, VAV1, VEGFA, VEGFD, VIPR1, VPS13A, VPS13B, VPS18, VTN, WASF3, WASHC4, WASL, WDR59, WIPI1, WNT3, WNT3A, WNT4, WNT5A, WNT8A, WWTR1, XRN1, XRN2, YWHAG, ZBTB16, ZBTB7B, ZC3H11A, ZC3H12A, ZDHHC11, ZDHHC18, ZGPAT, ZIC1, ZIC2, ZNF346, ZNF558, ZNF580, ZNF583, ZNF674, ZNF703, ZNF827, ZNF836, ZNF846

Column: mmc5.xlsx-h_all_v2022_1_Hs_symbols-Unnamed_218
Genes (872): AACS, ABL1, ACAA1, ACE, ACP5, ACSL1, ACSM2B, ACTB, ACTG1, ACTN2, ACVR1C, ACVR2A, ADAMTS9, ADAMTSL5, ADGRL3, ADM, ADORA1, ADRB2, AEN, AFP, AGO2, AGO4, AHR, AKT1, AKT2, ALDH6A1, ALG2, ALKBH3, ALKBH8, ALOX5AP, ALPG, ALPL, ALX1, ANAPC2, ANAPC5, ANGPT1, ANGPT4, ANGPTL4, ANKRD39, ANLN, ANTKMT, ANXA1, ANXA2, AP2A2, APAF1, APBB1, APEH, APEX1, APLP1, APOA1, APOB, APOD, APOE, AQP11, ARAP3, AREG, ARG1, ARHGAP36, ARHGEF2, ARHGEF28, ARIH1, ARNT, ARRB1, ASB5, ASB9, ASCL1, ASF1B, ATF4, ATM, ATP1A3, ATP2B1, ATP2B4, ATP5ME, ATP6V0A2, ATP6V0C, ATR, ATRX, AURKC, AUTS2, AXIN1, AXL, B2M, B4GALT1, B4GALT6, B9D2, BAD, BAG5, BARD1, BCKDHA, BCL2, BCOR, BDNF, BGLAP, BMP4, BMP5, BRAF, BRD4, BRINP1, BRK1, BST2, BTBD6, BUD23, C11orf65, C14orf39, C17orf58, C2CD3, CABP4, CACNA1H, CACNA1S, CACNB3, CALHM1, CAV3, CBL, CCDC3, CCDC57, CCDC62, CCDC80, CCL2, CCL3, CCNB1IP1, CCNC, CCNT1, CD300LF, CD4, CD40, CD44, CD81, CDC42SE2, CDK5RAP3, CDKL5, CEACAM1, CEP131, CEP68, CEP70, CERS6, CFAP47, CHCHD10, CHMP1A, CHP2, CHRNA6, CHST14, CITED1, CKAP2L, CLASP1, CLCF1, CLDN1, CLDN18, CLIP2, CLN6, CNGA1, CNGB3, CNTN6, COL27A1, COMMD1, COTL1, CPNE6, CREB1, CREBBP, CRHR1, CROCC, CRY1, CRYGC, CSF2, CSHL1, CSNK1D, CST3, CTDSP1, CTH, CTTNBP2NL, CWF19L2, CX3CR1, CXADR, CXCL12, CXCR2, CYFIP2, CYP26C1, CYP4A11, CYP4Z1, DAB2IP, DAGLB, DAPK3, DBNL, DCP2, DCT, DCTN4, DCX, DDI1, DDRGK1, DDX5, DECR2, DGKB, DGKD, DGKH, DGKZ, DHX58, DIAPH1, DIP2A, DIRAS1, DLG1, DLG3, DLX5, DNAJA1, DNAJC3, DNAJC30, DNASE1, DNMT3A, DOCK4, DOK5, DPEP1, DPYSL3, DRC4, DRD1, DTX3L, DUSP6, DUSP8, DVL2, DYRK3, DZIP1, ECE2, ECM1, EGR3, EID2, EIF2AK3, EIF2AK4, EIF2D, EIF5AL1, ELANE, ELOA2, EML3, EML4, EMP2, ENOPH1, EPHA1, EPHA7, EPO, EPPK1, EPRS1, EPSTI1, ERBB2, ERBB4, ERC2, EREG, ESR1, ETV1, ETV5, EXOC4, EXOC6B, EXOSC2, EXOSC4, EXOSC9, EXT1, EYA1, FAAP20, FAP, FARP2, FBXL4, FBXO4, FCGR3A, FER, FERMT1, FFAR1, FGB, FGF10, FGF13, FGF19, FGF8, FGFR1, FGFR2, FGR, FIP1L1, FKBP1A, FKBP4, FLRT3, FMOD, FNDC3A, FNDC5, FOXA2, FOXN1, FOXO3, FOXP3, FURIN, FUZ, FZD5, G3BP1, G6PD, GABRA5, GABRR1, GADD45GIP1, GAP43, GAPDH, GATA1, GATAD2A, GBP1, GBX2, GCLM, GCNT4, GDF15, GDF3, GDF9, GFRAL, GJA3, GNG3, GOLGA2, GOLPH3, GOPC, GPBAR1, GPCPD1, GPM6B, GPR18, GPT, GPX1, GRIK3, GRIPAP1, GRK2, GRK6, GRM2, GRXCR2, GSAP, GSDMD, GSPT2, GSTM2, GSTT1, GTF3A, GTSE1, H1-4, H2AC11, H2AC13, H2AC4, H2AC6, H3C1, H3C10, H3C6, H4C12, H4C5, H4C6, HAVCR2, HCAR2, HDAC4, HES2, HES6, HIF1A, HJURP, HK1, HK2, HLA-F, HLX, HMGA2, HMGB1, HNRNPA0, HNRNPA2B1, HNRNPU, HOXA2, HOXC4, HSP90AA1, HSPA1B, HSPA1L, HSPB2, HTR1B, HVCN1, ICA1L, ICAM4, ID3, IDH1, IFITM1, IFNA6, IFNB1, IFT38, IGF1, IGF1R, IHH, IK, IL12A, IL13, IL13RA1, IL15, IL16, IL1B, IL34, IL4, IL6, IL6ST, IL7R, ING4, ING5, INHBE, INPP5K, INS, INSC, INTS6, INTU, IQSEC3, IRAK2, ITGAE, ITGB1, ITPKB, ITPR3, JUND, KCNA6, KCNB1, KCNB2, KCNIP4, KCNK9, KCNMB1, KCNMB3, KCNQ1, KCTD13, KCTD6, KDM1B, KDM7A, KDR, KIF14, KIF27, KIF5B, KLF7, KLHL40, KLK14, KLK5, KLRB1, KLRC4, KMT2D, KRTAP5-4, L1CAM, LACRT, LAMA5, LATS1, LBP, LDLRAP1, LEP, LEPR, LGALS3, LGALS9, LIG4, LILRA4, LIMA1, LIMS1, LOC102724971, LONP2, LPAR1, LPCAT3, LPL, LRAT, LRP1, LRRC24, LRRC32, LRRC4B, LRRC8D, LTBP4, LYN, MAD1L1, MAP1B, MAP2K2, MAP3K13, MAP7, MAPK9, MC3R, MCF2, MCM7, MCUR1, MDM2, MDM4, MEF2C, MESD, METAP1, METTL14, METTL21C, METTL25B, MFSD2B, MIDN, MIGA2, MMD2, MMP28, MOB3C, MOSPD2, MPDU1, MSGN1, MSRA, MSX1, MTAP, MTBP, MTMR9, MTOR, MXRA8, MYC, MYH9, MYO1B, MYO6, MYO7B, MYOC, MYRIP, NAA60, NAB1, NAT10, NAT8, NCAPG, NCKAP1L, NDUFA2, NDUFAB1, NEDD9, NEXN, NF1, NFIA, NFKB1, NFKB2, NFKBIA, NIF3L1, NKX2-5, NLE1, NLRP3, NMB, NMI, NNT, NOC4L, NONO, NOTCH1, NPHS1, NPM1, NPPA, NPR1, NR1D1, NRP1, NRP2, NSDHL, NT5C2, NTN1, NUMB, NUP155, NUP62, NUP88, NUP98, ONECUT2, OPRL1, OR10H2, OR14A16, OR1B1, OR1D2, OR52N1, OR5B17, OR6C6, OR7G2, OR8B12, OR8B4, OXSM, OXTR, P2RX4, P2RX7, PABIR1, PABPC4, PAK1, PAN3, PANX1, PAQR3, PARP1, PARP10, PAX4, PAX6, PCDHGC3, PCK1, PDE6H, PDGFB, PDGFRA, PDPK1, PEX7, PGK1, PHF1, PIH1D1, PIK3C2A, PIK3CD, PIK3R1, PIK3R6, PKD2, PKN1, PLA2G1B, PLA2G5, PLAU, PLB1, PLCB3, PLEK, PLSCR1, PLXNA3, PNPLA3, POFUT2, POGLUT1, POM121, POU4F2, PPARG, PPAT, PPCS, PPEF2, PPP1CB, PPP1R2C, PPP3R2, PPT1, PRKACA, PRKCE, PRKN, PRLR, PRPF6, PRRC1, PRSS2, PSAT1, PSEN2, PSMA3, PSMB3, PSPN, PTAFR, PTGS2, PTK2, PTN, PTPN1, PTPN2, PTPN22, PTPN23, PTPRK, PTPRS, PXN, PYCR1, QRICH2, RAB11A, RAB13, RAB15, RAB25, RAB3GAP2, RAB5B, RABGEF1, RAC1, RAC3, RAD52, RAET1E, RAP2B, RAPGEF2, RASA1, RBBP7, RBM10, RBMY1A1, RCC2, RELB, RFLNA, RFX3, RFXANK, RGS1, RHOG, RHOJ, RHOV, RIGI, RIMS2, RIN3, RIPK4, RNASE1, RNF135, RNF19A, RNF213, RNF31, ROBO2, ROMO1, ROR1, RP1, RPIA, RPL24, RPLP0, RPS6, RPS7, RPS9, RUNDC1, RUVBL1, RYR1, S100A13, S100A8, S100A9, S1PR4, SAA1, SAMD9L, SBF1, SCARF1, SCRT2, SEC13, SELP, SEMA3D, SERINC1, SERPINA7, SERPINB1, SERPINF2, SERPINH1, SETD2, SETX, SFN, SFTPA1, SH3GLB1, SH3RF2, SHANK3, SIPA1L3, SIRT2, SKA2, SKP1, SLAMF1, SLC12A8, SLC17A9, SLC18A1, SLC19A1, SLC24A3, SLC25A22, SLC26A2, SLC26A3, SLC26A5, SLC34A1, SLC38A1, SLC38A9, SLC47A1, SLC6A1, SLC6A13, SLC6A9, SLC7A10, SLC8A1, SLC8B1, SLC9B1, SMAD2, SMAD3, SMAD4, SMAD5, SMARCD1, SMARCD3, SNAPIN, SNX10, SNX30, SOCS1, SOD1, SORCS2, SORT1, SOX17, SOX4, SOX9, SPART, SPHK1, SPINK1, SPTBN2, SPTBN5, SRC, SRD5A1, SRD5A3, SRF, SRI, SSBP1, SSC4D, SSRP1, STAB1, STAM2, STAT5B, STEAP2, STOML2, STOX1, STRA6, STT3B, STX4, SULT1B1, SULT2A1, SYK, SYNE3, SYNJ1, SYNJ2BP, SYNM, SYT10, SYT5, SYTL3, TAF15, TARDBP, TBC1D22B, TBC1D30, TBX6, TBXAS1, TCF25, TCTN2, TDO2, TESK1, TGFB1, TGFB2, TGFBR1, THBS1, THEM5, TIMM13, TIMM22, TIMM9, TIPE3, TLCD3B, TMED6, TMEFF2, TMEM37, TMEM39A, TMPRSS12, TMSB4Y, TNFAIP3, TNFRSF10A, TNFRSF14, TNFSF10, TNFSF12, TNNI2, TNNI3, TOR4A, TPX2, TRAF3, TRAPPC3, TRAPPC9, TREM2, TRH, TRIM2, TRIM25, TRIM39, TRIML2, TRPC4, TRPC5, TRPM3, TRPM6, TRPV1, TRPV2, TSPAN12, TSPAN6, TSPY2, TTPA, TUBA1A, TUBB4B, TUBB6, TUBG1, TYMS, UBASH3B, UBE2D1, UBE2S, UCMA, UGT1A3, UGT1A8, UGT2B15, UMODL1, UNC5D, UPF1, USP30, USP43, USP44, USP7, UTP20, VAMP2, VCAM1, VDAC1, VEGFA, VEGFD, VGF, VIPAS39, VIPR2, VPS35, VSX1, WDPCP, WDR83OS, WIPF2, WNT11, WNT3A, WNT5A, WNT7B, WRAP73, XBP1, XCR1, XPO5, XYLT1, YAE1, YES1, YTHDF3, YWHAG, ZCCHC13, ZDBF2, ZDHHC1, ZDHHC17, ZIC3, ZNF487, ZNF599, ZNF610, ZNF782, ZNRF4

Column: mmc5.xlsx-h_all_v2022_1_Hs_symbols-Unnamed_219
Genes (866): A2M, ABCA2, ABCD2, ABCG5, ABHD12, ABR, ABRAXAS1, ACAA1, ACADM, ACE2, ACTG1, ACTL6B, ACTN1, ACTN2, ACTR10, ACTR5, ADAMTSL2, ADGRB1, ADGRB3, ADGRG3, ADNP, ADRA1A, ADRB2, AGER, AGO1, AGT, AHRR, AJUBA, AKT1, AKT2, ALAS2, ALDH18A1, ALDOC, ALKBH5, ALOX12, ANAPC1, ANAPC10, ANAPC7, ANG, ANKFN1, ANO6, ANXA2, ANXA7, AP1B1, AP1S3, APC, APLNR, APOA1, APOBEC1, APOE, APP, AQP1, AQP3, ARAF, ARHGAP9, ASIC2, ASIC5, ASPA, ATF2, ATF6B, ATG13, ATG5, ATP2A2, ATP2B2, ATP4A, ATP5ME, ATP6V0D2, ATP7A, ATR, ATRX, AURKAIP1, AVP, AXIN2, B4GALT5, BAD, BAG2, BAG5, BAX, BAZ1B, BBS2, BCKDHB, BCL11A, BCL6, BECN1, BEX3, BIN1, BLK, BLOC1S5, BMP5, BMP6, BMP8A, BRAF, BRD7, BRF1, BRF2, BRK1, BRSK2, BTN3A3, C1QTNF12, CAB39, CACNA1A, CACNA1B, CACNA1I, CACNB1, CACNB4, CADM4, CALM2, CALN1, CAMK1D, CAND1, CARMIL1, CASP4, CAV1, CBARP, CCDC88A, CCL1, CCL19, CCL2, CCL5, CCN2, CCND2, CCNT2, CD1D, CD38, CD40LG, CD5, CD55, CD74, CDC23, CDH23, CDH26, CDHR2, CDKL5, CEACAM1, CEMIP, CENPA, CENPP, CEP131, CERCAM, CHD8, CHFR, CHID1, CHMP1A, CHMP4A, CHMP4B, CHST15, CKS1B, CLEC4E, CLRN2, CLSPN, CLSTN1, CNGA2, CNKSR3, CNOT6L, CNOT7, COA8, COL13A1, COL25A1, COL27A1, COL28A1, COPS2, CRB1, CRH, CRHR2, CRY1, CRYGD, CSF2RB, CSGALNACT2, CSK, CSNK1E, CST7, CTBP2, CTDP1, CTSB, CUBN, CWC25, CXCL10, CYLD, CYP19A1, CYP4F3, CYRIB, CYTH4, DAB2IP, DACT1, DBN1, DCAKD, DCLK1, DCT, DDAH1, DDIT3, DDR2, DDX4, DDX6, DDX60, DEDD, DEFB106A, DGKQ, DHRS3, DIAPH1, DISC1, DKK1, DLG4, DMAC2L, DMD, DNAJB2, DNAJB9, DNAJC13, DNASE1L3, DOCK5, DOLPP1, DPP4, DQX1, DRD1, DRD2, DSP, DUSP2, DUSP9, DVL3, DZIP1, E2F1, EDN1, EEF2K, EFNA1, EIF2S1, EIF3A, ELAVL1, ELF4, ELOVL2, EME1, EML4, ENG, ENKUR, EPB41L3, EPHA2, EPHA3, EPHB1, ERBB2, ERBB4, EREG, ERFE, ETAA1, ETFA, ETV6, EVL, EXOSC10, EXOSC3, EXT2, EZH2, F11R, FADD, FAM171A1, FAM20A, FANCA, FASTKD3, FBXL5, FBXL7, FBXO33, FBXO45, FDXACB1, FER, FES, FGD6, FGF1, FGF10, FGFR1, FGFR3, FGG, FLI1, FLNA, FLRT3, FLYWCH2, FMN2, FMR1, FOXA1, FOXA3, FOXJ3, FOXO1, FOXO4, FSCB, FSHR, FTH1, FTSJ1, FZD7, G6PC1, G6PD, GABBR1, GABRA6, GABRR2, GAL, GALNT4, GAS6, GATM, GBA3, GBP2, GDF10, GGT5, GIT1, GK5, GLI1, GLI3, GLP1R, GLTPD2, GNAI2, GNG7, GOPC, GPHRB, GPM6A, GPR143, GPR180, GPR39, GPR68, GPX4, GRB10, GREM1, GRM5, GRPEL2, GRPR, GSK3A, GSKIP, GSTT2, GTF2H5, H1-5, H2AC11, H2BC10, H2BC11, H2BC14, H2BC4, H3C15, H3C2, H3C4, H4C12, H4C13, H4C9, HACD3, HAS2, HAUS5, HAVCR2, HECTD1, HGD, HIF1A, HK2, HLA-A, HLA-G, HLX, HMGA2, HMGB1, HMGB2, HNRNPA1, HNRNPA1L2, HNRNPD, HNRNPU, HOOK2, HOXA5, HOXA7, HOXC9, HSDL1, HSPA1A, HTR1A, HTR1D, HTR2A, IARS1, IBTK, ICOSLG, ID1, ID3, IDI1, IFNA8, IFNG, IFNL1, IGF1, IGHMBP2, IGSF11, IKZF5, IL10, IL12B, IL15, IL15RA, IL17A, IL2, IL4R, IL7R, INCENP, INIP, INPP5E, INPP5J, INS, IRF8, IRS2, IRX2, ITGAL, ITGB3, ITPR3, JPH1, KANK1, KAT8, KCNA1, KCNA7, KCNE5, KCNH6, KCNJ9, KCNN2, KCNQ3, KCTD20, KITLG, KLB, KLF7, KLK12, KLK9, KRT25, KRT80, LAD1, LAMA1, LAMA2, LAX1, LBH, LCE3D, LCN2, LCP1, LDLRAD4, LEF1, LEMD3, LGALS3BP, LGALS9, LHCGR, LHX4, LIF, LIG1, LIN28B, LMNTD1, LMTK1, LMTK2, LRP1, LRP2, LRP8, LRRC7, LRWD1, LSM2, LSR, LYN, MAF, MAFB, MAGI2, MAP1B, MAP1LC3A, MAP2, MAP6D1, MAPK1, MAPK10, MAPK3, MARCHF7, MAST1, MASTL, MCEMP1, MDK, MDN1, MECP2, MED12, MEF2A, MEIKIN, MELTF, METTL16, MEX3D, MFHAS1, MFSD1, MIER1, MIF, MOAP1, MPST, MRPL36, MSH2, MSX2, MT-ATP6, MT3, MTCL1, MTCL2, MTG1, MTHFD1, MYCBP2, MYLK, MYO1D, MYO7A, MYO9A, MYOM2, MYORG, NAB2, NADK2, NCBP2, NDC1, NDE1, NDP, NDUFA3, NDUFB8, NEK8, NF1, NF2, NFATC4, NFKBIL1, NFYB, NHLRC1, NKX2-3, NMBR, NODAL, NOG, NOS1AP, NOTCH1, NOTCH2, NOTO, NOVA1, NPAP1, NPHP1, NPM1, NPPA, NPPB, NPR2, NR0B1, NR1H4, NR2F6, NRP1, NSFL1C, NSUN2, NT5C2, NUBP1, NUP155, NXNL2, OBSL1, OLFM2, OLFM4, OPRK1, OPRM1, OR10H1, OR13H1, OR1M1, OR4K3, OR5B21, OR5M8, OR6C2, OR8G5, OR9G4, P2RX5, P2RY1, PABIR2, PACSIN3, PADI4, PAGR1, PAK2, PAM, PAQR3, PARL, PASK, PBX1, PCBD1, PCOLCE2, PDE12, PDGFRA, PDGFRB, PDLIM1, PDX1, PEA15, PFDN1, PFKM, PGM2, PHGDH, PHIP, PIEZO2, PIGW, PIK3C2A, PIK3C2B, PIK3CG, PIK3R2, PITPNM2, PIWIL4, PKHD1, PLA2G2A, PLA2G2F, PLA2G3, PLA2G7, PLAA, PLCB4, PLCG2, PLEK, PLEKHA1, PLG, PMAIP1, PML, POLDIP2, POU3F3, PPARA, PPARD, PPEF2, PPM1F, PPP1CC, PPP1R9A, PPP1R9B, PPP2CA, PPP2R5A, PRAM1, PRAME, PRDM1, PRKAA1, PRKACA, PRKCD, PRKD1, PRKD2, PRKN, PRND, PRNP, PROX1, PROZ, PRSS3, PSAP, PSAPL1, PSG9, PSMA4, PSMC6, PSMD13, PTGDR, PTH1R, PTK2B, PTPN11, PTPN22, PTPN23, PUF60, PYHIN1, RAB13, RAB14, RAB15, RAG1, RANGAP1, RAP1A, RAPGEF5, RASSF7, RBBP4, RBM10, RBM44, RBSN, RCHY1, RELA, REST, REXO5, RFLNB, RHOH, RHOJ, RHOQ, RIMBP3C, RIPK2, RNASE2, RNF181, RNF183, RNF216, ROCK1, ROPN1B, RORA, RPL23, RPS21, RPS27A, RPS3A, RPS4Y2, RPS5, RPS6, RPS6KA2, RPS6KA4, RPTOR, RTN4IP1, RTP4, RTP5, RUNX3, RUVBL1, RXFP4, RXRA, RYR2, S100A10, S100A9, S1PR1, SCIMP, SCNN1B, SEC62, SEL1L2, SELENOI, SELL, SEMA4C, SEMA5A, SERP1, SERPINA10, SERPINB12, SERPINI1, SESN3, SFPQ, SFRP4, SGPL1, SH2B1, SHH, SHROOM2, SIRT1, SIX5, SKAP1, SLC18A2, SLC1A5, SLC20A1, SLC23A2, SLC25A1, SLC25A10, SLC25A24, SLC27A1, SLC2A1, SLC30A10, SLC34A3, SLC36A2, SLC39A5, SLC6A11, SLC6A3, SLC7A11, SLC9A7, SLCO1B3, SLF1, SMAD3, SMAD4, SMAD6, SMARCC2, SMARCD2, SMARCE1, SMC3, SMG7, SNAP25, SNCA, SNPH, SNRPA1, SNX30, SNX33, SOCS5, SOD2, SOST, SOX10, SOX11, SPCS3, SPEN, SPINK1, SPP1, SPRED1, SRC, SRD5A3, SREBF1, SSRP1, SSTR4, STARD13, STK11, STRIP2, STXBP1, STYX, SULF1, SULF2, SVIL, SYCP1, SYTL4, TACSTD2, TAF1, TAF4, TATDN1, TBC1D10A, TBC1D15, TBC1D32, TBC1D3B, TBX15, TCIRG1, TEKT4, TENT5D, TEPSIN, TERT, TF, TFAP4, TFPI, TGFB2, TGFB3, TGFBR2, TIA1, TIMELESS, TIMM10, TIRAP, TLN1, TLR4, TLR9, TMEM102, TMOD1, TMSB10, TNF, TNFRSF1B, TNFSF10, TNKS2, TNNI3, TNNT2, TOMM5, TPCN2, TPPP3, TRAF5, TRAM1, TRIM26, TRIM36, TRIM4, TRIM40, TRIM52, TRIM68, TRIM71, TRPM4, TRPM6, TRPV4, TSHR, TSKU, TST, TUBB8B, TULP3, TXN, TYRO3, UBB, UBE2D2, UBE2E1, UBE2U, UGGT1, UGT2B17, UNC13C, UNC5B, UPF1, UQCC2, USP22, USP6NL, UTP18, UXS1, VAMP7, VDAC2, VEGFA, VEGFC, VEGFD, VIL1, VIPR1, VPS28, VPS37A, VPS54, VSIG10L2, VSIR, VSNL1, WDR77, WFDC10A, WIPF2, WLS, WNT10B, WNT2, WNT3A, XBP1, XRCC6, XRN2, XYLT2, YEATS4, YIPF1, YIPF5, ZC3H12A, ZFAND2B, ZFP36, ZFYVE26, ZG16, ZMYND8, ZNF207, ZNF540, ZNF555, ZNF558, ZNF600, ZNF639, ZNF827, ZSWIM7
